Gene lists read by software from the paper's tables and supplementary files (Rummagene). Names were converted to human gene symbols, whatever the organism studied; row order is not kept.

Genes (9): IDH2, IDH1, H3-3A, ATRX, BRAF, EGFR, NF1, TP53, PTEN
Column: 11060_2024_4563_MOESM1_ESM.xlsx-Supplementary_Data_2-Unnamed_1

Genes (38): RBL2, EIF4A2, FGFR1, CDK4, IFNG, FRS2, H3C8, DLST, H1-4, H2BC5, H1-3, RAD54L, RUNX1T1, EEF2, SMAD2, MAX, SHOC2, PNRC1, CCL17, AMY1A, JAK1, TNF, SETD3, PRSS1, HOXB13, SFTPA1, CREB3L3, ARHGAP5, TRAF3, SFTPA2, HSP90AA1, EEF1A1, GOLGA5, CRBN, FBN1, ATXN3, SOS2, TGFB3
Column: 11060_2024_4563_MOESM1_ESM.xlsx-Supplementary_Data_4-Supplementary_Data_4_List_of_genes_related_to_overall_survival_by_univariate_Cox_proportional_hazards_regression

Paper: PMC10978676
